Source: Rummagene, which extracts columns of genes from supplementary tables. Genes are given as human symbols even where the study used another organism, and not in the table's order.

Genes (717): APTX GTF2H3 RIC8B EIF3E LRRC71 NUP62 DPP8 NELFA CGNL1 PAF1 MRPS18B CTPS2 EPB41L2 EIPR1 RNF4 ODAD4 TSEN15 DCTD PACRGL MIPOL1 TRIP12 TOP6BL VAMP7 MRPL55 MEGF6 OGDH PIGX ZFAND6 USP10 GSDMB FARP2 CEP57L1 NAPA TYSND1 WFDC3 MLF1 MUTYH RHOQ SLC39A14 KCNJ1 NR1H3 KANSL3 IQCH ZNF816 FARS2 PDE9A TOP1MT SLC38A7 PTPN4 CTNNA1 SAXO4 NRBP1 LOXL2 LCA5L ADD1 APOL2 MTRF1 SNCAIP PABPC1L ELOC CARS1 PRPSAP2 C11orf58 TMCO4 CABYR RPA2 SH3BP2 DDX52 RHBDD3 ZNF26 PRSS3 ACOT8 SMPD4 SEC22C UBE2L3 CGRRF1 AP1S3 TPRA1 ADRM1 ZCCHC10 BCAS4 DERL2 ATXN2 TTC8 TTC23 TSNARE1 SIL1 ATL2 DUSP22 NOSIP PRELID3B HSF4 CCT8 CYBC1 STAM2 PPOX STX5 SETX WDR81 XRCC6 CERS5 TMBIM1 TSPAN9 VCPKMT MTMR11 BIVM SEC11A NASP MXI1 TPM2 NAGPA CCDC66 VPS16 DLG1 INTS13 INVS CYFIP1 MECR HEXD ZNF25 NBPF3 ACP1 PLS3 DEPDC1B QTRT1 SLC18B1 MTMR2 CSNK2A1 PGBD2 SEC62 KPNA1 DCUN1D5 UBE2W ZNF395 TM7SF3 DAB2 KIF2A UBAP2 ATP6V1H TCF3 SUMO1 TSG101 USP3 ZNF615 MARCHF8 NDUFS2 MBIP R3HDM1 ENO3 KIAA1191 PKIA ZNF286A FAM3C TMBIM6 FBH1 SSR4 UBE2V2 PACC1 EPN2 RAB27A MTM1 MDM2 CACNA1C GNAO1 TUBD1 MMAB FANK1 TMEM200A PLEKHG2 SLU7 MTHFSD MTSS1 ERMAP ZNF133 PKIB EPB41L3 ZNF680 ZFP64 DSN1 SPTLC1 ZNF765 MBOAT2 KIAA0753 UQCRB TBC1D22A HIBCH MPHOSPH9 SLC16A4 ROBO3 ATG13 ZCCHC7 HINT1 LPAR1 YARS1 PIK3CD IDH2 FAIM SLC35A1 NDUFB2 ERI3 TSPAN7 ARF3 RBM25 GGA1 FOXO1 SLC25A36 TRAPPC12 PEA15 SNRPD2 UBAC2 ANKRD54 DAGLB TNFRSF25 KCTD19 ZNF875 SLC25A19 JAZF1 DYNC1I2 MCM3 ADAM9 TTLL4 HIKESHI ITGB1 ARL6 SRSF5 AAMDC C9orf85 CDKL5 SGK3 HAUS1 MUC6 RAB28 MICU1 PREPL NDUFB5 SHLD2 HDLBP NCALD PSPH CARS2 SNX24 GRIPAP1 TCAIM DSTN NCOA7 MRPL13 FKTN FUT8 HPGD ACSL1 SFXN5 MXD4 SIMC1 CNOT6 LCLAT1 ADD3 KRT17 RACGAP1 NFATC3 CDC25B FHL1 PAK5 SPRYD7 AFMID PHOSPHO2 USP16 ADCYAP1R1 MEF2C PHACTR4 PHC2 PPM1K DPP9 RANGAP1 NGLY1 MORF4L2 STYK1 EIF3M TMEM230 DNM1L RBM3 OSBPL9 GNG12 GPR34 TCF7L2 UBE2G2 EFHC2 P2RX4 MTCH1 KIF1A TXNDC11 NSMF MPHOSPH6 ST7L PIP5K1B VRK3 ARHGAP33 HMGA1 DTX3 GLOD4 GCH1 CHPT1 RAB29 UBL7 MANBA CLN3 LY6G5C ST3GAL4 RNF121 CITED1 PIGN MAGT1 RBMS2 APBB2 MRPL48 NME4 ST13 BCS1L NMRK1 GPHN RNF181 YIPF2 ACTN4 CCAR1 MPV17 PTPRM ZSCAN31 DGUOK MTMR1 ZNF320 ATP6V0D1 HERPUD1 TSLIG1 RPS6KB1 AP2B1 TMEM53 NSRP1 FKBP5 ZNF521 SDHD CMSS1 DAP3 CASP6 NT5C2 RSPH3 PTER NIPA1 CEACAM1 SCN9A CACNB4 TCF7 SIRAL1 HPCAL1 PCBP4 ICA1 SPOCK3 ZNF564 PPM1D CEP162 NRF1 DNAJB2 CDK4 TEX264 PIGC TFPI PID1 NAT1 DMTF1 PCNX1 KIAA0586 PMM1 DAAM2 FAM221A CACNB2 TRIT1 ATE1 PRUNE1 EIF4G3 IMMP1L CACNA1D FXR1 TOR1AIP2 MIMS1 NEIL1 SLC8A3 TARDBP KCNIP1 ACY1 GCNT1 COQ8A TTC33 FARSB LRFN5 SNUPN TIMM50 NONO LRRC42 TASP1 SYTL4 ACYP1 SMC3 MLC1 MTRFR TBC1D5 ZNF707 CLIC4 PLEKHB2 SLC38A9 LARP4 KANK1 CDS2 CAP1 CAPN5 TPST1 STRADA YPEL5 DNM2 UBE2J2 CBY1 ASS1 CAPZB RUBCNL TMEM126B TIMM17A STT3A GNB1 RAB5B MOV10 TBCB GDI2 CYRIB CDK5RAP1 RRAS2 EPS8L2 PRKCD PTPN2 NEK10 ZDHHC21 BLOC1S6 GALNT14 PPP6R3 BRAT1 CTSB ANXA11 AMBRA1 TACC1 ADRA1A PPT1 HIF1A SLC3A2 ADIPOR2 BRWD3 TNFSF12-TNFSF13 RAB34 NSMAF PCMT1 ATP6V1E1 P4HA2 SPATA18 LRRN2 ZNF195 ABCB8 CTNNBL1 ZNF664 COA1 NDUFAF6 PHYHD1 CD151 PSEN1 WASF3 MAPK10 CAMK2D CIBAR1 POU2F1 CDH18 ZNF7 TAF6 TTC7B ZNF621 HNRNPA3 ATP6V1D KRIT1 RSRC1 RAI2 RNF185 PLD3 PPIA ZNF33A PUF60 INTS12 ATP5F1A DNAJA3 PUM1 RFX3 ZNF585B CCNJL QTMAN OARD1 ELMO1 ZNF544 UBA1 KATNBL1 ACAA1 TRIM16 INPP5B ST3GAL5 BCAP29 WDR89 PSME3IP1 CLHC1 PAK1 LYPLAL1 LMNA GAPVD1 ANKRD24 CLUL1 LY6E TIMM23 RWDD1 TATDN1 RTCA ZNF101 TJAP1 GGTA1 ZBTB38 CDC42 VPS26C ANXA2 ACAD10 ADAM15 SLC41A3 CAPS2 EIF3I SEPTIN7 IFT43 RHBDL3 SLC25A17 RMDN1 PAK6 UEVLD DPP7 SAR1A MDH1 PORCN COL4A6 DAG1 ELOVL6 DEDD2 ZBTB7B MAPK8 ABI2 RTN3 UROD GLB1 RAB5C TMEM79 ZNF146 PDIA3 GLUD1 TIAL1 ZNF695 BCL2L11 TCAF2 LGALS3BP POLL ARMC6 GALNT7 GABARAPL1 PXDN SNU13 METAP1 HM13 HMOX2 KPNA6 DDX46 SUOX DCAF6 CCT5 HEATR6 ETFA DHCR24 TTC3 SYNE4 DCDC1 CANX MEF2A GALK2 RAD51C WDR20 PI4KB PTPN12 MAPK14 ALG8 CCT7 RALGAPA1 ENOX2 COL25A1 RALY ACSBG1 ABI1 SURF4 SAR1B PABIR3 ADD2 WASHC3 PPP1R3F CCM2 BPGM HMG20B WARS1 TUBA1A ATP11C PHYHIPL MUC1 SEPTIN2 DLG3 ANAPC10 PARPBP DOCK8 ARV1 PCCB TRIM11 COQ2 CD99 HLCS NEDD1 TMEM248 MTERF4 UGP2 IPO8 DNM1 CCNI SHLD1 DNAJB5 NUP54 DEF8 INIP SERP2 N4BP2L1 MPPE1 RNF146 EPS8 C1orf159 PHF1 TMEM8B SLC25A23 CKLF SNAP23 FHL2 LPIN1 FRS2 NMNAT3 PDCD10 RNF13 WBP1 CERS4 SH3BGRL STAU1 STK33 PSMC3 CCDC25 RBM14 AMPH PER3 TSPAN31 IRF3 SPART DAB1 HSD11B1L CD276 EEF1D YES1 SCN8A KARS1 ACHE ERMARD PPP1CC ACTR10 KLHL18 BCL7B RAD54B AURKA CNIH3 PPIL3 GRK6 COPS5 SUSD4 DCUN1D4 GPM6A PPARD RINT1 LGMN CNOT2 FANCC LUC7L2 CIB1 GPAT4 ATP8A1 RBM28 STEAP3 NFKBIE PROCA1 SLC29A1 ZNF559 CD160 ACSS2 CDK10 SERINC5 DIABLO RSL24D1 DET1 DECR1 HMBOX1 LDAF1 BCAP31 PPP2R2A ZNF639 TPM1
Column: NIHMS547299-supplement-3.xlsx-MXE-GeneName
Caption: available cDNA library (Human MTC Panel II, Clontech) using primer pair 1 and 2 (**Supplementary Table 2**)

Genes (2248): SLC33A1 GOSR1 ZDHHC5 ZNF26 PHAF1 RPAIN AP1S2 CCDC97 RBM25 PRRG1 BBS7 FOXRED2 NME7 FAM13B TTLL5 SNX1 PTPN9 ZHX3 TAX1BP3 AKAP8 P3H2 CCNB1 C11orf71 HES1 IMPA1 TRIM4 HBS1L FAM78A FOSB GCNT1 COA5 VAV2 DVL3 HACD1 GTPBP8 C1orf50 MARK1 RPL32 UBE2J2 FEZ2 NFYA CLIP3 DHX57 BCR PDLIM5 SCAF4 POM121 BID SRGAP3 DMWD CHAMP1 CTNND1 PLAGL2 TRABD GFPT1 ATP23 NDUFB6 REV1 KLHL42 GTF2E2 BRI3BP TERF1 RAB24 GTF2A2 ZC3H7B MTM1 CBLN3 NDUFA9 DFFA RNF135 ATG5 NAGA PPM1D PXYLP1 ZNF273 AK5 TTLL3 EIF2S1 INPP5B CD276 ZSCAN26 RHOU SELENON PRKCD NECAP2 PRMT2 FYCO1 MARCHF1 HSPB6 LMO3 PLEKHG2 STAT5B MRPS21 HNRNPUL1 DENND4C PNPLA8 HDAC1 TTC39C HPCAL4 LLPH TSPAN9 ZC4H2 RPGR GPC4 EML4 WAPL SMC1A PNISR ULK2 CCDC82 DOK5 NMT1 PPM1E MSRB1 CAB39L PRKCI VRK1 VDAC3 DNMT3A CD109 RPE SUPT5H STRN3 PEX13 CLINT1 RIGI SIRAL1 IBA57 HSD17B1 SNRNP27 MFGE8 FANCI NUB1 SEH1L RNF10 USP38 SEMA3G PLA2G12A ZMAT2 EIF4A1 SECISBP2 OSER1 CDKN2AIP ARPC5L PRKAB1 UBE2W RBBP4 SHFL TIMM50 LMAN2 TRAPPC3 FBXO38 UVSSA PARVB FXR1 TMEM87B RLIM RWDD2B NFX1 RPL27A MCEE SF3B3 ADCY1 GATAD1 BCL9L PRDX1 SRP68 PELI2 ZNF512B AFF1 EEF1AKMT2 APOL2 ORMDL2 CSRNP1 SRSF11 SIN3A ARHGEF17 POLR2K CALML4 GID4 NOTCH1 EIF1AD HOXA9 DCLK1 SUPT4H1 ZNF22 MRPS28 FBLN1 OSBPL10 PEX1 RPAP2 DDX54 COPS2 SORBS1 YIPF4 RPSA ISCA2 ZBTB21 ATPAF2 TM9SF4 TSC22D1 RELA TTYH3 ZNF177 B3GALT6 BLOC1S2 SCO1 STXBP5 GOLGA7B HYCC1 RLIG1 DCDC2 ZC3H14 KCNC4 VAMP4 COMMD10 PBXIP1 METTL9 RAB5IF ZNF770 RCAN2 TUT4 PDCD2 TJP2 SLC25A15 TMEM139 DPYSL3 PGM2L1 PFDN4 FAM167A DDX20 NUS1 C14orf93 RAB31 VPS41 SYT7 SECISBP2L AFF4 SLC66A2 MSL2 SYPL1 BLTP2 ERRFI1 TRAF1 LDHD ZDHHC7 POLR2J PIKFYVE BBS10 ZNF142 MAPKAPK3 CPNE3 VBP1 GPNMB RHOT1 CUL4B ELP3 BBS2 SHROOM2 RAVER1 JAGN1 STK36 BCCIP RLF LRRC49 ZFAND1 DNAJB1 NIPA1 ICMT DNAJC12 MATCAP1 SH3BP2 NXT2 PPP2R2D CFD ZNF83 C1QBP ALG2 PRKRIP1 SMIM7 ASB3 CENPE RAB21 RRP15 SLC67A2 SLMAP YARS1 NUP160 PELI1 ACOX1 RASGEF1A B3GNT3 DTL OSBPL3 RCBTB1 PNPLA4 ACAD8 OSBP SMURF2 PDCD10 TEX2 ACTL6A ASAH1 ZNF606 DRG2 RNFT1 LMF1 ARNT2 MTG1 CORO6 PSTPIP2 MYNN RASA1 FANCA CSNK1G2 PRDX6 KIF21B SPC25 PPHLN1 HSD17B4 RBBP9 TAPT1 PAX2 CMPK1 CIAPIN1 PEX6 GIT2 ERF NDRG3 GLT8D2 TXNL4A DPH2 NFATC4 LTBP1 FBXO9 ECHS1 SRGAP2 MIS12 ICOSLG TPP2 ARPC4 NFATC1 GEMIN8 PDHX BBS12 MEGF6 EIF2A SNX19 RAD52 C2orf68 SWAP70 CMTM3 TEAD2 PPP2R2C PHF13 KLHL3 RNF121 AP3D1 ACTN1 LIN7C ASF1A TASOR FSTL3 MEMO1 PRMT6 C18orf21 THEM4 COL13A1 LTN1 SYTL2 SLC2A1 IFRD1 PDK2 SNRPG MAT2B RRBP1 GCSAM AGO3 STOM AK7 POLD3 TMEM50A NBN UBE2D1 BMAL2 ZNF200 CRISPLD2 ANKRD28 FBXO22 PASK GRK3 GMEB2 PPCS MRPS18A PDLIM3 YIPF5 CTTNBP2 CREB3 ADM2 CD302 PDGFC TBC1D1 MDFIC AMIGO2 PEA15 SRP54 SDF4 MARCHF7 MRPS16 TCAIM APOLD1 COL12A1 ZDHHC17 NHERF1 ANKEF1 ZNF410 SLC40A1 NDUFV3 COG2 ATPAF1 AIMP1 NSA2 NDUFA6 NGLY1 CCDC25 CEP112 IMMP2L ESRP2 PPP3CC DNPEP VPS54 DDHD1 CEBPZ PTPRE MRS2 PHLDB2 MAP3K12 C19orf25 HSPBAP1 PHF2 RARS2 XRCC5 GK NLK NXPE3 OSGIN2 HES2 SH3BGRL TMEM92 KLF3 GPN3 COL18A1 LIMD2 PLEKHG3 MRPL35 FKBP3 DDA1 PPP3R1 UBAC2 FARP1 HAUS6 SON ASB8 ADPRH LSM5 SLC16A9 MDM4 ZNF100 DUSP4 GPC1 CLSTN1 ELP1 CPEB4 RMP64 ITIH5 KMT2A COX16 NENF N4BP3 CARD8 ZIC1 LSM14A KIF7 ARF1 DCLRE1B NSFL1C SLC13A3 PTPRK WSCD1 WDTC1 JMJD4 PIGH NUDT4 PLIN1 UQCRB BCAR3 ANKRD40 PKP4 FCHSD1 SLC41A2 LURAP1L CDT1 CLASP2 CENPQ BRD10 TXNDC12 UBAP2 ZNG1A ARSB PRMT2IP DRC4 EGLN3 M6PR TMEM183A CENPF GJB2 KIF11 DNAJC5 ISCU GSTZ1 TCIM ARHGEF9 ATP2A2 CAB39 SUPT20H ALDH1A1 NPAS2 RBL2 NAV1 DTD2 FAM110A TTC23 STK40 CEP41 ASPM CTDNEP1 ZER1 SPTLC2 MEX3B CLPTM1L HCCS GALM CYP2S1 TSHZ1 TMTC1 MFSD8 CCDC112 RANBP1 DDOST GGCX ALMS1 BAG1 THBD ABI3BP MAPKAPK2 ICA1 KIF13B RND2 LIG3 VDAC2 PTK2 TRAPPC11 TMEM106C PCGF5 NT5DC1 NLE1 AGPS EID2 RSBN1 CDKN2B ABCG2 TFDP2 PPIF CRKL OSBP2 JAG1 ST6GALNAC2 SELENOF BMP2 PRKAR2B BLTP3B PDIA4 HTATIP2 TK2 HK2 DNAJB11 IQGAP1 SRA1 CDC25B BCL10 NUSAP1 NCBP2 MED21 RAB1A DIDO1 AREL1 FLT1 NONO WWTR1 BMPR1A PHYHIPL EDC3 HTT HADHA CCNG2 CLN8 USP7 RPUSD4 MIMS1 LIMK2 APBA2 MITF DEPP1 SLC26A7 ALAD TSC1 TMEM47 LPXN TPCN1 SLC19A2 FAM131A ZNF598 SDCBP TMEM182 MRM3 HEBP2 AP2A2 CHRNA5 CDK5RAP2 PDCD11 CTRL COPS6 SH3GLB2 MRPS18C DKK3 MTRF1 DNAAF19 KEAP1 SLCO4A1 TNKS RASGRP1 DSC3 VEZT UVRAG SACK1H PRSS23 MAOA KLHL24 COL3A1 NOL7 MYO10 PBX3 HOXC9 MAPK6 HMOX2 TSHZ3 ADH5 CALHM5 CNTNAP1 AKIRIN2 CSTF1 SFPQ HDAC5 XBP1 SMAP2 RUFY2 KIF3A ERLIN1 PPP6C C18orf32 USP32 ARL8A SRP9 OTULIN SNX5 PPARA MDGA1 CSNK2A1 JADE1 NDUFAF7 AP1S1 ZNF451 ATP8B2 HHIP PLXND1 TCTN3 EXOSC8 ARHGAP28 FHL1 SLC35B1 PEX26 AGK CSTF2T MAU2 RGS20 RIF1 DSP PISD TARS3 WDR3 ZNF48 TTC21B TACC1 LOXL4 ETV6 GLIS3 EIF1AX ZNF839 MFN1 CPEB2 VPS26B MRTO4 VMA12 TTLL12 KCMF1 ATG12 ME1 KCNJ8 SIPA1L2 RTN3 L3MBTL1 PTX3 TEX30 BET1 EXT2 HADH SZRD1 PCGF3 LTBP2 PLEKHA3 STX17 COL6A1 EP300 CHD3 FAM20A LIPA NIP7 RBM7 CNP LUC7L2 KLF11 WFS1 SLC25A27 ABHD11 KDM7A HPRT1 CHST11 LMAN2L MLLT3 HEY1 ARHGEF11 PHF3 CDR2 PIP5K1C PSENEN SPOUT1 PLXDC2 FNDC3A DENND1A ZNF467 FGFR1OP2 ELF2 XK ATF1 PIAS2 GOLGA8A TBCC STAG1 EPAS1 LITAF DENND3 KCNJ10 AIFM2 TMEM69 PPP2R3A CEP164 TMEM14A HEATR1 GLS AKTIP SH3RF1 KLHL5 KCTD10 EXO1 BBOF1 PI4KB WASHC4 SLC12A2 CHMP5 RNMT RGL1 MMP2 PFDN1 MARCHF6 TBX3 CC2D1B HSPA4L PKIB SUFU HEMK2 POLR1F IFT80 ZMYM2 CPM TMTC3 SRI CHURC1 PTPN1 RFX7 RNF214 SORD DCAF6 NMT2 ELOB TYSND1 MANF SMARCAD1 PLIN2 ACLY SLC9A6 LUZP1 GNB5 APIP S1PR1 GINS3 LCA5 MYCL SLC35A5 RALBP1 TBC1D15 DBP RITA1 SPINT2 TUBA1A DPH3 SP2 HSD17B11 B3GNT2 HEMK1 CLCN7 STAT3 MLLT11 NFATC2IP ABRAXAS1 UBXN4 NRL MED29 NOL3 PPP1R1A ITGA11 GET1 BEST1 CPLANE1 CNOT10 TSPYL1 RABGGTB MMADHC SS18L1 ZBTB25 CHD9 OSTC TUSC3 GGNBP2 RFC2 PPP4R3B TSPAN3 EIF3A TTC32 METTL13 GNPDA1 PRPF4 RETSAT INSIG2 C5orf24 F2R GPD1L NEK1 C10orf88 DNTTIP2 IRF6 CDCA4 PDGFRA ATG16L1 RANGAP1 PPP2R2A LYPD1 RARA PPARGC1A SLC25A42 FUT4 RRN3 USP11 TOR4A MTMR12 CCDC59 SUPT3H TLCD3A PARG ACSL3 PLRG1 EPG5 TVP23B PHYH LNPEP FGFBP3 FAM110B RANBP9 HECA TMEM179B FOSL2 FAABTP YRDC PLXDC1 FERRY3 DPP4 PSMD7 TP53BP2 THSD4 SPIRE2 GTF2F1 PGPEP1 FOXN2 ANTXR2 EHMT1 RAB11FIP5 UBE2G2 RBFOX2 CHIC2 SGTB PRPF19 UBALD2 TRIP13 RETREG2 SGMS2 DBT BRMS1L THUMPD3 COCH SRSF5 TIMM10B SNRK TRIM35 RSL24D1 NAPG NPEPL1 CCDC90B AZI2 DBNL POLR1B TCHP MAP2K1 PAK1 HADHB ACAT2 CREBBP EIF4E3 SFRP1 SUPT16H ZMYND19 CTSO ERO1A NUFIP1 FMR1 GEMIN4 JOSD1 EVI5 TRNAU1AP SETD3 SAR1A C22orf39 GLB1 UTP3 YKT6 SLC47A1 LSM6 NKAIN1 TXNDC5 ARIH1 EFEMP2 KCTD9 IREB2 NHLRC2 TBC1D23 GLRX5 PINX1 ADSS2 RCN1 ADGRL2 SLC49A4 ZNF518A FEM1C STK4 IQCK ARPC1A CHKA SOAT1 UBAP1 KLHL7 POLR2C ATP2C1 COLGALT2 IQCE UBFD1 SPRED2 FCGR2A STK33 MAFB HSD17B6 MSANTD2 STAM MRPS7 DNAJB9 PDE11A AGFG1 CYP26A1 ADGRE2 SNX4 PTGFRN CNNM2 TENT5C INPPL1 EIF5A2 IKZF5 ABLIM3 TBCD TBC1D4 ACTR6 C1QTNF3 FKTN HAUS1 KCTD12 SMAD3 JADE2 EIF4EBP2 EWSR1 REEP4 LRP11 PSMD14 XPO1 VPS35 NDST1 GBE1 DIABLO VPS33A MAN2A2 DOK4 SNX17 SENP3 SBSPON DUSP1 SP3 FBLN5 PPIL4 SGSM3 KLF4 B3GNT5 SRSF7 PRPS1 NPL ADNP2 SHTN1 BDH1 DSCC1 TRAPPC13 COPS8 LMCD1 SUGT1 ANAPC13 MAPKAP1 NAIF1 EEF1AKMT3 ARG2 SOCS2 MAP2 NUDT13 ARL6IP6 GLIPR2 REXO4 SLC35B3 SEC11A SEC14L2 LRCH4 TNC NMD3 RIMS3 GCSH CCDC14 GRK6 HIKESHI NCOA3 SPRY2 TCTA ORC2 GATD1 COX19 LSG1 MCM10 CSK DDX28 PRPF38A GRB2 RBBP8 SUSD1 SLIT3 PTPRM TRAM2 PTPN4 CHODL GOLGA5 SOX18 LAMTOR3 ITCH SLC2A4 TMOD3 ARL4C BAMBI MGME1 ARAP3 DGAT2 CLDN1 LRAT SPOCK1 ASAP1 SELENOP SLC71A2 MTRR EAF1 AHI1 SNIP1 ZNF549 NR3C2 SLC27A4 TATDN3 SEMA3A CLCN3 OFD1 LRRC1 HMGN1 BIVM CPNE8 PDCD7 PARD6B EPHA3 TXNL4B GPR180 RBM8A SPATS2 FXN LPL ATXN3 TPX2 ITPR3 ALDH7A1 HMGN4 DPYSL2 MYC SPATA33 SH3YL1 SPCS3 UCHL5 AP1B1 LAYN MIS18BP1 GSPT2 CLIP1 KMO TMBIM6 SNCA RILPL1 WDR45 RHOQ MTCH2 SLC25A46 DCAF5 PCF11 MEF2D PLEKHM1 ELL2 SH3D19 ARSJ AASDHPPT EFHC1 BHLHE41 SLC12A6 TRMT10A FERMT1 VIPR2 POLR3E UTP15 CEBPG LGALS8 BRSK2 MCFD2 SLC25A26 ALDH16A1 PACSIN2 SLC31A2 RNF41 RDX C3orf70 TIPARP SLC38A12 NR4A3 INPP5K FBLIM1 CISD2 CDC42EP3 BAZ2B GATA2 UBE2R2 BHLHE40 CACNA1D TCEAL8 CLN5 PPP1R8 RAB39B AUTS2 SNU13 BORCS5 ARPC5 EXTL3 PRKAB2 MARS2 GNG7 VEZF1 SFRP4 UBE2Q1 BAG2 PRORP SNRPD1 CETN3 ZNF382 CFLAR HINFP GSTM2 SYNRG GLRX2 AUNIP STXBP4 CWC25 NT5C2 EFR3A LYN PDE12 PRKCA HIBADH CDAN1 EVA1A TDP1 COBLL1 CYTH3 RANBP17 SPRING1 PBK CEP350 BRK1 CEP44 CD34 ADIPOR2 IGFLR1 DCAF13 SPON1 CRELD1 SLCO2A1 BMERB1 STING1 PARP11 EFEMP1 PLPPR5 RNF146 MYLIP MRPS17 SLC22A15 FGFR1 FNDC4 GCFC2 RNF138 ARB2A CPS1 TMBIM4 ICAM1 ACTR8 ZPR1 FBXO34 TRMT1L SNRNP48 FZD1 RGMB CCNK SLC38A9 TIMM9 CA2 SLC46A1 MAP1LC3B OSBPL11 PHKA2 CDC34 DHX32 UTP25 STS ATP2B2 RBM34 FGF11 LMNB1 CTBS UBR7 AKIP1 POLM FECH NRCAM PKD2 KDM2B CISD1 TMEM158 PROSER2 SLC6A8 FBXO8 CCDC91 ANGEL1 ZFP28 MAP2K4 DIMT1 ITFG2 IAH1 TSKU SNX11 ZNF436 ADPGK HDAC4 VPS29 C6orf62 SLC6A6 MAPT COLEC12 NUP54 DSTYK CSPG4 ZMIZ1 RAP2B CABLES2 MXRA7 TNFAIP1 CYB5R1 ADGRG6 FCMR NAMPT IQCB1 RFC1 SEZ6L2 TTC33 NPEPPS TMEM65 RBM39 ARL1 ABCA5 RHOF VPS26C TCP1 PLCB4 TRPS1 SLC35C1 CAAP1 SEMA4D LIPE SRF PRDX3 ANP32E TECPR2 ITPRID2 BCHE SENP2 C7orf25 RPA3 PA2G4 ARRDC3 SLC2A12 DAG1 SEC22A TACC2 PAF1 RHBDD1 PPP3CA RBMX FLVCR2 G3BP1 ATP6AP2 HMGN2 VPS26A MTFR1 ZNF337 RHOBTB2 RXYLT1 UBOX5 COG3 TMEM100 WDR77 GTF3C2 FUBP3 SDC1 MOCS1 IFIT1 EPHB2 COPZ1 TMA16 LEMD2 NOB1 PGM5 CLK4 SNX2 C3orf38 PHB1 ATMIN EPDR1 FBXO44 ZNF230 ANKS1A NECAB3 CNIH1 MACIR FHIP2A LAMP1 SCLT1 ERG28 EGFLAM MOB3B CSE1L DNALI1 GANAB CAV1 UBE2A IGFBP7 CENPP MATR3 NDUFAF3 RRP1B ATP5MJ WDR91 KRI1 PSD4 NOL12 RSRC1 NR5A2 PDHB IFRD2 ZNF350 GPBP1 SAT1 NUP35 OTUB1 ATP6AP1 SLC39A11 FERMT2 TUB POMT1 THOC5 MORF4L1 KLHL41 PROCR MEAK7 SLC9A8 MRPL19 TMEM165 STRADB ZNF684 FZD8 COA7 MTMR3 RNASEL ACTN2 PER3 UBP1 NMNAT2 FYRD1 OAZ1 MRPS35 DKC1 CSNK1G3 PDE5A RPL13A RAD51D NOLC1 TIA1 UXS1 RIPK1 FASTKD2 TM6SF1 NBL1 MED6 USP15 USP14 PIK3IP1 QSOX1 PDE4B HNRNPH3 LRP10 HR STK17B ACTR3B VPS13A EEPD1 GABARAPL1 CENPU TMEM168 SMURF1 TTC3 BCAS2 FRMD5 PCMTD1 ENTPD6 NNT XRN2 CXCL12 SMOC1 CARHSP1 UNC50 IL16 KIF1A KCNQ1 VPS35L MED4 ZNF496 CA13 ZFAND3 POPDC1 UTP14C IL13RA1 PYGB INTS7 ERBB3 POPDC3 CNOT11 TM9SF2 ARHGEF19 UBR5 ADCY7 GATAD2A SPATA18 RBM19 IL11 ETFA AJUBA GPM6A NUP98 NIT1 MXD1 VAMP3 CMYA5 RHPN1 RSBN1L TYW3 OTUD4 CDC42EP2 PLK4 SEMA6A RASAL2 IMP3 RAB9A TMPRSS2 FAM3C RNF126 LAPTM4B ABCA1 YY1 TOP3A TSPAN13 TRIM33 MSANTD3 PDCL PERP PPP6R2 AFAP1L2 SHMT1 SNX21 ERBIN BTG2 SAV1 SLTM DHCR7 FAM114A2 LGALSL TRMT2A RNASEH2A ARL5A CDIP1 LIN54 RNF111 HAPSTR1 CEP43 PAM GPX8 GREM2 FN3KRP HEY2 MARCHF9 FN1 SOCS5 SMNDC1 DIP2B MED13 NSF PCGF2 NXN ABCD3 CFL2 TES CD99L2 AIG1 CCDC127 MTNAP1 ABRAXAS2 CBFA2T3 FGD1 MED10 HPS4 MED19 PXDN SLC25A13 EPB41L1 GIGYF2 RELCH C1orf115 CZIB TNFAIP3 CHD1 UBL4A PATL1 ENPP2 MFSD1 ZNF2 ACAP2 KCNK1 BPTF MACROH2A2 ZBTB44 RIOK3 FAM174A HPGD UBE3B CARM1 MRRF PPID CUL3 DOCK3 PANX1 STIM2 TMEM9 PJA2 RFX2 ZCRB1 NUDT3 CCDC47 VSTM4 STAG2 MRPL52 MRPS11 B4GALT7 CCNJ FMN2 NHEJ1 PHF12 PARN FBXL5 COA3 SELENOK RNF4 YTHDF1 CFAP410 LPCAT1 PRSS16 RAB5C KIAA0232 ACADSB BTN2A2 WDR82 MED28 NUDCD3 NT5E TBC1D9 KHDRBS3 ABHD10 TNRC6B RPL36 DUSP10 RANBP3 NR2C2 TMEM123 MOCS3 TM2D3 PPCDC MXI1 ITFG1 ABCC1 WBP11 NIN CD83 DIS3 CHID1 TRAF7 PEX2 NPHP4 RHEB APBB2 PPP1CC IFT22 ZDHHC6 ALPK3 JPT1 HSPG2 POMT2 SLC2A4RG DHX40 BBS5 CTBP2 JAM2 ZNF318 CWC27 RER1 PACC1 HIGD1A CALM3 MAPK8IP1 HPS5 SKA3 CS MFAP4 ANKH POGZ TMEM263 SPA17 ACBD5 PIBF1 NUFIP2 HIBCH CYB5D2 PPM1F MXD4 HNRNPLL CDHR1 TRMT6 EPHB4 TNFRSF10D ENTR1 GMFB MIA2 TMEM163 ATP6V0A2 PIP4K2C RAD50 SFT2D3 ATP1B2 KARS1 FAM107B TXNDC9 RTN4 NCOR1 ZNF503 GOLGB1 ARFGEF1 KDELR2 ATF6 RNF141 IER3IP1 NME4 RBM18 NR1D1 TAX1BP1 AURKA CDC37 PRG4 PMEPA1 CALM2 GDA PDP1 RAPH1 RFX5 HSPBP1 SSH2 CHST2 PHRF1 MPHOSPH6 N4BP1 AMN1 GALNT2 UACA CYP2U1 PCDH18 SHMT2 NIFK HNRNPK DHX34 SHOX2 SEMA6C ADCY9 HACD3 DNAJA1 MICALL1 WBP4 ADD2 IGSF3 AFG3L2 SLK SET SERPINB1 PPP6R1 SLC19A3 NUCB2 ATAD2 CACNA1C SYNCRIP PSIP1 ZNF326 DROSHA ACP1 JARID2 NADK ASL MRGBP VPS4B PDXDC1 CLPB PTBP1 KPNA3 NRN1 CCND2 COL2A1 MAN1A2 AKIRIN1 TRMT10C COL4A5 PCYT1B DHX15 SCAPER SLC19A1 FYTTD1 MDH1B CDK20 KMT5B DDRGK1 NUAK1 CDX2 AGO2 MBNL3 CCN1 TCP11L1 SCPEP1 CDYL HMOX1 CHD4 CD68 LYPD3 CDC25C PLXNA1 MOB3A ARRDC4 SUMO2 RAB5B GINS2 TNFRSF21 HSPD1 PTGS2 ZSCAN22 AXL UBE4B EIF4G1 RUSC1 ANKRD26 CWF19L1 GOLGA3 NASP MRPL44 POLDIP3 CADPS2 MON1B BCORL1 VPS13C LYRM4 MPP2 TAF4 RNASEH2B DGCR8 MEF2A BOD1L1 PHTF2 DUSP11 SMG1 CD47 PRKAR1B SUCLA2 PPRC1 DERL3 MLYCD BOK WDR5B MEF2C NUP133 ACADL TMEM18 TGFA NFE2L1 GET4 TYMS LRIG2 KIAA2013 ZNF215 ZNF276 HSPA13 ARL6IP5 F8 VAV3 ATRNL1 UBXN6 ACSL1 ATG13 PRPF18 OSBPL5 EFTUD2 LIAT1 SMAP1 GORAB KALRN MAGI2 RTKN2 SLC12A8 ODF2 CDON TAF12 CHCHD1 CNN3 ANO1 PARP3 COXFA4L3 CAPS ZFYVE26 ETS1 DHFR SHLD2 RANBP2 SPRYD4 RTN1 MINDY3 MYO6 ARL14EP PCDH10 STK25 CNOT8 LASP1 SNX24 IPCEF1 TTF2 NKD1 EGLN1 C8orf33 MAP3K20 CWC15 UPK1B WDCP MAPKAPK5 NMRK1 ZNF362 GBA1 CDK9 WNT2B NPAT PRR13 PTS CIAO1 TLE5 BMP6 MTFMT RPRM SAMD14 SLC39A8 APCDD1 DHFR2 TMEM94 TJP1 TTYH2 LPIN1 NSDHL UBE2B IGF2BP1 AKAP9 RAVER2 RASGEF1B SF1 QPCT ZSCAN29 RSRC2 TENT4A FAM114A1 PTPRF MAGI1 WDR89 BBS9 TGFBI DYNC1H1 FUT8 PSMD8 GRK5 EBAG9 SRR ETAA1 PALS1 FRAT1 C1R TMEM254 ZNF576 SLF1 PANK1 ANKRD13C OGFOD2 MARCKSL1 ZNF518B OXCT1 PITPNC1 FAM53C ATP11B TIGD2 GLE1 TMED10 SNAP23 ZNF398 ZNF25 PDLIM4 CD55 ARFRP1 TMEM101 KRIT1 XIAP BTN3A1 PRKD1 LPP DYNC1LI1 NEDD9 STEAP2 SOD1 SGMS1 TBP KATNAL1 WARS2 ATP5MG KDELR1 KLHDC10 APPL1 KHK LZTFL1 HEXA WASF1 CDHR2 AGTPBP1 RBM15B KCNJ11 RNF216 PTPRN2 MAP2K6 SLC1A1 NFYC ZNF639 ZNF473 MTMR2 FAM20B PELI3 IQGAP2 ZNF202 SH3KBP1 IPO7 MSRA QRICH1 TCFL5 C4orf46 RNF19A LONRF2 DIXDC1 CCNJL LANCL2 MRPS30 KIF1B PLCH1 MSX2 SAP130 ZZEF1 MYO9B NAA30 LAMP2 ATP6V1E1 THNSL1 NKIRAS1 HMGN3 HIPK1 ZCCHC7 LANCL1 VMA22 PRELID1 SLC25A12 MTREX LRRK1 ABI2 NQO1 FANCD2 PCM1 TMEM268 TNKS2 GUF1 ZNF134 C11orf24 CLGN RGS4 IMPACT NICN1 DCUN1D1 CHMP4B USP48 CDC6 TBL2 DR1 L3HYPDH ENPP4 SLC44A2 PIGV TXNL1 LYSMD3 RNF38 EXOSC9 MTA3 AP3S2 CHAF1A SEMA4F OSBPL9 MINPP1 SLC35H1 IBTK MAK NAXE GLTP UBE2V2 EPM2A SHQ1 CEP120 TMEM184B EIF4A2 SSBP4 KMT5A SNRPF LDHA SREK1IP1 ITGB5 VSIR SENP6 AIDA SLC11A2 LTBP3 CCDC174 SREBF2 PTGES3 PEX7 MACO1 SERPINE2 TAOK3 SHC4 SNN APC2 HEXIM1 PACRGL CDC7 RAI14 ARMCX3 CYB5R4 RCL1 EDRF1 ADAMTS1 ADPRHL1 SUPT6H LINGO1 PAG1 TAB2 SYT1 WRN SLC7A8 RALA BORA DDX52 FGF5 ANK1 MARK4 PUS7 KIF24 SBNO1 AGO4 SPOCK3 SMAD4 PSMA7 PSAP HUWE1 ECT2 MRPL17 KIFC3 SMPD3 NCOA4 NDUFA2 PTPRD PLS1 PSMC6 ASB6 AHCYL2 RERE UBA6 KLF10 RNF114 RPL10 POC1A RPS6KA2 TMEM186 DCAF7 TULP4 EXOC2 SMIM8 STX18 SPOPL LRRK2 KLHDC8A SIRT5 PLD1 ALDH5A1 ARL4A RTN4RL1 ADM ARLN EPCAM UBXN2A EMX2 DNAJC18 SIL1 SLC25A33 CACUL1 YES1 SWT1 SPSB1 METTL2B CCDC6 CHEK1 HMGA2 SIAH2 MARK3 NCK1 THAP10 ZNF143 TIMM10 RAP2A
Column: NIHMS547299-supplement-3.xlsx-APA-GeneName
Caption: available cDNA library (Human MTC Panel II, Clontech) using primer pair 1 and 2 (**Supplementary Table 2**)

Paper: PMC4146490 (part 2 of 2)
